Source: Rummagene, which extracts columns of genes from supplementary tables. Genes are given as human symbols even where the study used another organism, and not in the table's order.

Genes (11): ASCL2, CCND1, CDH1, DLK1, KLF4, MYC, POU5F1, SNAI1, SOX9, TWIST1, ZEB1
Column: CAS-115-847-s003.docx-0-Gene_name

Paper: PMC10921009
